Paper: PMC4738297
Gene lists read by software from the paper's tables and supplementary files (Rummagene). Names were converted to human gene symbols, whatever the organism studied; row order is not kept.

Column: srep20544.nxml--Gene
Caption: 12 DEGs and 30 DMGs, in their great majority underexpressed or/and undermethylated in smokers (**Table 3**)  Hub genes: DEGs and DMGs associated with 30 or more GO terms as derived in GoRevenge; sorted by decreasing no. of links to GO terms; when fold change data from multiple expression probes related to the same gene were available, the mean value is shown; settings: Distance = graph, Relaxation = 0NOTCH1TNFAKT1SMAD3NOD2UBCDAB2IPPRKCAITGB1TCF7L2RARASTAT5APTK2GPX1TP63SRCLRP5HTTADMSMAD2BCL2L1HMOX1ID2CDKN1AITGA2ADRA2AARRB2SKIACVRL1STRA6ARRB1FYNHIPK2EGFNEDD4LMAPK7ERBB2AKR1C3TGFBR3ANXA1
Genes (40): ACVRL1 ADM ADRA2A AKR1C3 AKT1 ANXA1 ARRB1 ARRB2 BCL2L1 CDKN1A DAB2IP EGF ERBB2 FYN GPX1 HIPK2 HMOX1 HTT ID2 ITGA2 ITGB1 LRP5 MAPK7 NEDD4L NOD2 NOTCH1 PRKCA PTK2 RARA SKI SMAD2 SMAD3 SRC STAT5A STRA6 TCF7L2 TGFBR3 TNF TP63 UBC
